Gene lists read by software from the paper's tables and supplementary files (Rummagene). Names were converted to human gene symbols, whatever the organism studied; row order is not kept.

Genes (1011): AARD, AARS2, ABCA8, ABCA9, ABCB6, ABCB7, ABCB8, ABCD1, ABCE1, ABCF2, ABCG2, ABHD11, ABHD16A, ACAA1, ACAA2, ACACB, ACAD10, ACAD8, ACAD9, ACADL, ACADSB, ACAT1, ACBD3, ACLY, ACOT1, ACOT13, ACOT2, ACOT8, ACP6, ACSL1, ACSL4, ACSL5, ACSS3, ACYP2, ADCK1, ADCK5, ADGRL2, ADHFE1, AGK, AGMAT, AGPAT4, AGPAT5, AIFM1, AK2, AK3, AK4, AKAP1, AKR1B15, AKR7A2, ALAS1, ALDH18A1, ALDH1B1, ALDH1L2, ALDH2, ALDH3A2, ALKBH1, AMACR, AMPD2, ANGEL2, ANKRD44, ANKRD61, ANTKMT, ANXA1, ANXA10, ANXA2, ANXA6, APEX1, APEX2, APOO, APTX, ARG2, ARL2BP, ARL8B, ARMC1, ARMC10, ARMCX1, ASAH1, ASPNAT, ASS1, ATAD3A, ATAD3B, ATG4D, ATIC, ATP13A1, ATP5F1B, ATP5F1C, ATP5F1E, ATP5MC1, ATP5MC2, ATP5MC3, ATP5ME, ATP5MF, ATP5MG, ATP5MJ, ATP5MK, ATP5PD, ATP5PF, ATPAF1, ATPAF2, ATPSCKMT, AURKAIP1, BAG5, BAK1, BAX, BBC3, BCKDK, BCS1L, BDH1, BLTP3A, BLTP3B, BNIP1, BNIP3, BNIP3L, BOLA1, BOLA3, BPHL, BPNT1, BRI3BP, BSG, C14orf119, C15orf62, C19orf12, C1QBP, C5orf63, C6orf136, C8orf82, CA5B, CALR, CALU, CANX, CAPN10, CARD19, CCDC127, CCDC51, CCS, CCT6A, CCT7, CDC25C, CDK1, CDK5RAP1, CEBPZOS, CEP89, CFAP91, CHCHD1, CHCHD10, CHCHD2, CHCHD3, CHCHD5, CHCHD6, CISD1, CISD2, CISD3, CKMT1A, CKMT1B, CLIC1, CLIC4, CLIC5, CLPB, CLPP, CLPX, CLTC, CLUH, CMC1, CMC2, CNP, CNPY2, COA1, COA3, COA4, COA5, COA6, COA7, COA8, COASY, COMTD1, COQ2, COQ3, COQ5, COQ6, COQ7, COQ8B, COQ9, COX10, COX11, COX15, COX18, COX19, COX20, COX4I2, COX5A, COX5B, COX6A1, COX6B1, COX6C, COX7A1, COX7A2, COX7A2L, COX7B, COX7C, COX8A, COXFA4L2, CPOX, CPT1A, CPT1B, CRACDL, CRAT, CRLS1, CRY1, CRYAB, CRYZ, CS, CSE1L, CSKMT, CTPS2, CTU2, CUL2, CUTA, CYB5A, CYB5R3, CYBC1, CYC1, CYCS, CYP24A1, CYP27A1, CYP27B1, D2HGDH, DAP3, DARS2, DBI, DCAKD, DDIT4, DDOST, DDX3X, DELE1, DENND2D, DEPP1, DEPTOR, DGLUCY, DGUOK, DHFR2, DHRS4, DHTKD1, DHX32, DIABLO, DLAT, DMAC2L, DNA2, DNAAF9, DNAJA3, DNAJC11, DNAJC30, DNAJC4, DNAJC5, DNM1L, DNM3, DNMT1, DNMT3A, DOCK8, DOK6, DPYSL4, DTNB, DTYMK, DUS2, DUSP18, EARS2, ECHDC1, ECHDC3, ECHS1, ECI1, EEF1B2, EIF4EBP2, ELAC2, EMC2, EMC8, ENO1, EPRS1, ERAL1, ERCC6L2, ESYT1, ETF1, ETFA, ETFRF1, FAHD1, FAHD2B, FAM162A, FAM185A, FANCG, FASTK, FASTKD1, FASTKD2, FASTKD3, FASTKD4, FBXL12, FDX1, FDX2, FEN1, FH, FHL1, FKBP10, FKBP11, FKBP2, FKBP4, FLAD1, FLVCR1, FOXRED1, FPGS, FTH1, FTL, FUNDC1, GADD45GIP1, GANAB, GAPDH, GATB, GATC, GCAT, GCDH, GCSH, GDPD1, GFER, GFM1, GFM2, GGPS1, GJA1, GLDC, GLRX2, GLRX5, GLUL, GM2A, GMFB, GMPPB, GMPR, GOLPH3, GOT2, GPD1, GPD2, GPT2, GPX4, GRAMD4, GRPEL1, GRSF1, GSR, GSTA4, GSTP1, GSTZ1, GTPBP10, GTPBP3, GTPBP8, GUF1, GUK1, HACD3, HARS2, HAX1, HCCS, HDHD3, HDHD5, HEATR1, HEATR6, HEBP1, HELZ2, HIBADH, HIBCH, HK3, HKDC1, HMGCS2, HNRNPK, HPDL, HSCB, HSD17B10, HSDL2, HSP90AA1, HSP90AB1, HSP90B1, HSPA1A, HSPA5, HSPA8, HSPA9, HSPB1, HSPD1, HSPE1, HTRA2, HYOU1, IARS2, IBA57, ICA1L, IDE, IDH1, IDH2, IDH3G, IDNK, IER5L, IFIT3, IMMP1L, IMMT, IMPA2, ISCA1, ISCA2, ISCU, ISOC2, IVD, KARS1, KCNMA1, KIAA2013, KLHL29, KLK6, KMO, KYAT1, L2HGDH, LACTB, LACTB2, LARS2, LETM1, LETMD1, LIAS, LIG3, LMAN1, LONP1, LRPPRC, LRRC59, LRRK2, LSS, LYPLA1, LYPLAL1, LYRM4, LYRM7, LYRM9, LYSMD2, MACROD1, MAIP1, MALSU1, MAOA, MAOB, MAPK1, MAPK11, MAPK3, MARS2, MCAT, MCCC2, MCEE, MCL1, MCU, MDH2, ME3, MECR, METAP1D, METTL17, METTL8, METTL9, MFF, MFN1, MFN2, MGME1, MGST1, MICU3, MIGA2, MIX23, MLEC, MMAB, MMACHC, MMADHC, MOCS1, MOGS, MPC1, MPC2, MPG, MPV17, MPV17L2, MRM1, MRM2, MRM3, MRPL1, MRPL10, MRPL11, MRPL12, MRPL13, MRPL15, MRPL16, MRPL17, MRPL18, MRPL19, MRPL2, MRPL20, MRPL21, MRPL22, MRPL23, MRPL24, MRPL27, MRPL28, MRPL3, MRPL30, MRPL32, MRPL33, MRPL35, MRPL36, MRPL37, MRPL38, MRPL4, MRPL40, MRPL41, MRPL42, MRPL44, MRPL45, MRPL47, MRPL48, MRPL49, MRPL51, MRPL52, MRPL53, MRPL54, MRPL55, MRPL58, MRPL9, MRPS10, MRPS11, MRPS12, MRPS15, MRPS16, MRPS17, MRPS18A, MRPS18B, MRPS2, MRPS21, MRPS23, MRPS24, MRPS25, MRPS26, MRPS27, MRPS28, MRPS30, MRPS33, MRPS34, MRPS35, MRPS5, MRPS6, MRPS7, MRPS9, MRRF, MRS2, MSRA, MSRB3, MSTO1, MT-ND5, MT-ND6, MTCH2, MTCP1, MTERF1, MTERF3, MTFP1, MTFR1, MTFR2, MTG1, MTG2, MTHFD1, MTHFD1L, MTHFD2, MTIF2, MTPAP, MTRES1, MTRF1, MTRFR, MTX1, MTX2, MUL1, MUTYH, MYCBP, MYG1, MYH10, MYL6, MYO19, NADK2, NAPG, NAXE, NDUFA1, NDUFA10, NDUFA11, NDUFA12, NDUFA13, NDUFA2, NDUFA7, NDUFA8, NDUFA9, NDUFAB1, NDUFAF2, NDUFAF6, NDUFAF7, NDUFAF8, NDUFB10, NDUFB11, NDUFB2, NDUFB3, NDUFB4, NDUFB8, NDUFB9, NDUFC1, NDUFC2, NDUFS1, NDUFS2, NDUFS3, NDUFS5, NDUFS6, NDUFS8, NDUFV1, NDUFV2, NDUFV3, NFS1, NIF3L1, NIPSNAP1, NIPSNAP3A, NIT1, NIT2, NLN, NME1, NME1-NME2, NME3, NME4, NME6, NMNAT3, NNT, NOA1, NOL3, NOL7, NOMO1, NOX4, NQO1, NR3C1, NSUN4, NT5DC2, NT5DC3, NT5M, NUBPL, NUCB2, NUDT19, NUDT8, NUDT9, OAS1, OAT, OCIAD1, OCIAD2, OGDH, OGT, OMA1, OPA1, OSGEPL1, OTULIN, OXA1L, OXLD1, OXNAD1, OXSM, P2RY1, P2RY12, P4HA1, P4HB, PAICS, PAM16, PAPSS1, PAPSS2, PARK7, PARL, PARP1, PARS2, PC, PCBD2, PCCB, PDE2A, PDF, PDHA1, PDHX, PDIA3, PDK1, PDK4, PDP1, PDSS1, PET117, PGAM5, PGAP4, PGK1, PHB1, PHB2, PHKA1, PIF1, PIN4, PINK1, PITRM1, PJVK, PKM, PLD6, PLGRKT, PLIN5, PLPBP, PMAIP1, PMPCA, PMPCB, PNKD, PNKP, PNPO, PNPT1, POLDIP2, POLG2, POLRMT, PPA2, PPIB, PPIF, PPM1K, PPOX, PPP1CC, PPP1R12B, PPP1R14A, PPP1R15A, PRDX1, PRDX2, PRDX3, PRDX4, PRELID1, PRELID2, PRELID3A, PRELID3B, PRKACA, PRKCE, PRR5L, PRUNE2, PRXL2A, PSAP, PSMB3, PSTK, PTCD1, PTCD2, PTCD3, PTGES2, PTRH2, PTS, PUS1, PUSL1, PXMP2, PYCR1, PYCR2, PYROXD2, QDPR, QSOX2, QTRT1, RAB10, RAB21, RAB32, RAB3A, RAB3D, RAB7A, RACK1, RAD51, RAD51C, RAI14, RALA, RAP1B, RARS1, RBFA, RCC1L, RCN2, RDH13, RDH14, REM1, REXO2, RHOA, RHOT1, RHOT2, RIDA, RIMS3, RMDN3, RMND1, RNASEH1, RNF144B, RNF185, ROMO1, RPIA, RPL10, RPL10A, RPL13, RPL18, RPL18A, RPL23, RPL30, RPL31, RPL35A, RPL36, RPL4, RPL6, RPL7, RPL8, RPLP0, RPLP2, RPN1, RPN2, RPS10, RPS15A, RPS16, RPS17, RPS18, RPS19, RPS3, RPS6KB1, RPS8, RPUSD2, RPUSD3, RPUSD4, RRBP1, RSAD1, RTKN, RTN4IP1, RUVBL2, SACM1L, SAR1A, SAR1B, SARS2, SAT2, SCCPDH, SCO2, SDHA, SDHAF1, SDHAF2, SDHAF3, SDHB, SDHC, SDR39U1, SERHL2, SFXN1, SFXN2, SFXN4, SFXN5, SH3BP5, SH3GLB1, SHC1, SHMT2, SLC22A4, SLC25A1, SLC25A10, SLC25A12, SLC25A13, SLC25A14, SLC25A15, SLC25A20, SLC25A22, SLC25A24, SLC25A25, SLC25A30, SLC25A37, SLC25A39, SLC25A4, SLC25A40, SLC25A44, SLC25A5, SLC27A2, SLC27A3, SLC35B3, SLC37A4, SLC44A5, SLC8B1, SLIRP, SLIT3, SMIM20, SMIM8, SMURF1, SMYD5, SNCA, SND1, SOD1, SPART, SPATA18, SPATA20, SPCS2, SPG7, SPR, SPRYD4, SRC, SRPRB, SSBP1, SSR4, STARD13, STARD7, STOML2, STXBP1, SUGCT, SUPV3L1, SYBU, SYNJ2BP, TACO1, TAF3, TAMM41, TANGO2, TARS2, TBC1D15, TBC1D9, TCHP, TDRD7, TDRKH, TEFM, TFAM, TFB1M, TFB2M, TFRC, THAP3, THEM4, THEM5, THNSL1, TIMCC, TIMM10, TIMM10B, TIMM13, TIMM17A, TIMM17B, TIMM21, TIMM23, TIMM23B, TIMM29, TIMM44, TIMM50, TIMM8A, TIMM8B, TIMM9, TIMMDC1, TK2, TM9SF4, TMED10, TMED9, TMEM11, TMEM126A, TMEM126B, TMEM141, TMEM14C, TMEM177, TMEM186, TMEM223, TMEM256, TMEM263, TMEM65, TMEM69, TMEM70, TMTC1, TMX1, TMX2, TOMM20, TOMM22, TOMM34, TOMM40, TOMM40L, TOMM5, TOMM70, TOP1MT, TOP3A, TPI1, TPP1, TRABD, TRAF6, TRAP1, TRIAP1, TRIT1, TRMT10C, TRMT11, TRMT2B, TRMT5, TRMT61B, TRMU, TRNT1, TRPC4AP, TRUB2, TSFM, TSPO, TTC19, TUBA1A, TUBB, TUBB3, TUFM, TWNK, TXNDC12, TYMP, TYMS, UBA1, UBE2H, UBIAD1, UCP2, UNG, UQCC1, UQCC2, UQCC3, UQCC4, UQCRC1, UQCRC2, UQCRH, UQCRQ, USP42, USP54, VAMP1, VARS1, VARS2, VAT1, VDAC1, VDAC2, VDAC3, VIM, VPS13D, VRK2, WARS2, WASF1, XPNPEP3, XRCC3, YARS2, YBEY, YIF1B, YJEFN3, YME1L1, YRDC, YWHAQ, YWHAZ, ZBED8, ZNG1B, ZZEF1
Column: mmc2.xlsx-TableS2-TableS2_The_significant_differentiated_expressed_Mitogenes_between_tumor_and_normal_samples
Caption: Table S2

Genes (1134): AADAT, AARS2, AASS, ABAT, ABCA9, ABCB10, ABCB6, ABCB7, ABCB8, ABCD1, ABCD2, ABCD3, ABHD10, ABHD11, ACAA1, ACAA2, ACACA, ACACB, ACAD10, ACAD11, ACAD8, ACAD9, ACADL, ACADM, ACADS, ACADSB, ACADVL, ACAT1, ACCS, ACLY, ACO2, ACOD1, ACOT11, ACOT13, ACOT2, ACOT7, ACOT9, ACP6, ACSF2, ACSF3, ACSL1, ACSL6, ACSM1, ACSM2A, ACSM2B, ACSM3, ACSM4, ACSM5, ACSS1, ACSS3, ADCK1, ADCK2, ADCK5, ADCY10, ADHFE1, AFG1L, AFG3L2, AGK, AGMAT, AGPAT4, AGPAT5, AGXT, AGXT2, AHCYL1, AIFM1, AIFM2, AIFM3, AK2, AK3, AK4, AKAP1, AKAP10, AKR1B10, AKR7A2, ALAS1, ALAS2, ALDH18A1, ALDH1B1, ALDH1L1, ALDH1L2, ALDH2, ALDH3A2, ALDH4A1, ALDH5A1, ALDH6A1, ALDH7A1, ALDH9A1, ALKBH1, ALKBH7, AMACR, AMT, ANGEL2, ANTKMT, APEX1, APOO, APOOL, ARF5, ARG2, ARL2, ARMC10, ARMCX1, ARMCX2, ARMCX3, ARMCX6, ASPNAT, ATAD1, ATAD3A, ATAD3B, ATP23, ATP5F1A, ATP5F1B, ATP5F1C, ATP5F1D, ATP5F1E, ATP5IF1, ATP5MC1, ATP5MC2, ATP5MC3, ATP5ME, ATP5MF, ATP5MF-PTCD1, ATP5MG, ATP5MJ, ATP5MK, ATP5PB, ATP5PD, ATP5PF, ATP5PO, ATPAF1, ATPAF2, ATPSCKMT, AUH, AURKAIP1, BAD, BAK1, BAX, BBC3, BCAT2, BCKDHA, BCKDHB, BCKDK, BCL2, BCL2A1, BCL2L1, BCL2L10, BCL2L11, BCL2L13, BCL2L2, BCO2, BCS1L, BDH1, BID, BIK, BLOC1S1, BNIP3, BNIP3L, BOK, BOLA1, BOLA3, BPHL, C15orf61, C1QBP, C2orf69, C5orf63, C6orf136, C8orf82, CA5A, CA5B, CARS2, CASP3, CASP8, CASP9, CAT, CBR3, CBR4, CCDC127, CCDC51, CCDC90B, CDK5RAP1, CEP89, CHCHD1, CHCHD10, CHCHD2, CHCHD3, CHCHD4, CHCHD5, CHCHD6, CHCHD7, CHDH, CHPT1, CISD1, CISD3, CKMT1A, CKMT1B, CKMT2, CLPB, CLPP, CLPX, CLYBL, CMC1, CMC2, CMC4, CMPK2, COA1, COA3, COA4, COA5, COA6, COA7, COA8, COASY, COMT, COMTD1, COQ10A, COQ10B, COQ2, COQ3, COQ4, COQ5, COQ6, COQ7, COQ8A, COQ8B, COQ9, COX10, COX11, COX14, COX15, COX16, COX17, COX18, COX19, COX20, COX4I1, COX4I2, COX5A, COX5B, COX6A1, COX6A2, COX6B1, COX6B2, COX6C, COX7A1, COX7A2, COX7A2L, COX7B, COX7B2, COX7C, COX8A, COX8C, COXFA4, COXFA4L3, CPOX, CPS1, CPT1A, CPT1B, CPT1C, CPT2, CRAT, CRLS1, CROT, CRY1, CRYZ, CS, CSKMT, CYB5B, CYB5R3, CYC1, CYCS, CYP11A1, CYP11B1, CYP11B2, CYP24A1, CYP27A1, CYP27B1, D2HGDH, DAP3, DARS2, DBI, DBT, DCAKD, DCXR, DDX28, DECR1, DELE1, DGLUCY, DGUOK, DHODH, DHRS1, DHRS2, DHRS4, DHRS7B, DHTKD1, DHX30, DIABLO, DLAT, DLD, DLST, DMAC1, DMAC2, DMAC2L, DMGDH, DMPK, DNA2, DNAJA3, DNAJC11, DNAJC15, DNAJC19, DNAJC28, DNAJC30, DNAJC4, DNLZ, DNM1L, DTYMK, DUS2, DUT, EARS2, ECH1, ECHDC1, ECHDC2, ECHDC3, ECHS1, ECI1, ECI2, ECSIT, EFHD1, EHHADH, ELAC2, ENDOG, EPHX2, ERAL1, ETFA, ETFB, ETFBKMT, ETFDH, ETFRF1, ETHE1, EXD2, EXOG, FABP1, FAHD1, FAHD2A, FAM162A, FAM185A, FARS2, FASN, FASTK, FASTKD1, FASTKD2, FASTKD3, FASTKD4, FASTKD5, FBXL4, FDPS, FDX1, FDX2, FDXR, FECH, FH, FHIT, FIS1, FKBP10, FKBP8, FLAD1, FMC1, FOXRED1, FPGS, FTH1, FTMT, FUNDC1, FUNDC2, FXN, GADD45GIP1, GARS1, GATB, GATC, GATD3, GATM, GCAT, GCDH, GCSH, GDAP1, GFER, GFM1, GFM2, GHITM, GLDC, GLOD4, GLRX2, GLRX5, GLS, GLS2, GLUD1, GLUD2, GLYAT, GLYCTK, GOLPH3, GOT2, GPAM, GPAT2, GPD2, GPT2, GPX1, GPX4, GRHPR, GRPEL1, GRPEL2, GRSF1, GSR, GSTK1, GSTZ1, GTPBP10, GTPBP3, GTPBP6, GUF1, GUK1, HADH, HADHA, HADHB, HAGH, HAO2, HARS2, HCCS, HDHD3, HDHD5, HEBP1, HEMK1, HIBADH, HIBCH, HIGD1A, HIGD2A, HINT1, HINT2, HINT3, HMGCL, HMGCS2, HOGA1, HPDL, HSCB, HSD17B10, HSD17B4, HSD17B8, HSDL1, HSDL2, HSPA9, HSPD1, HSPE1, HTATIP2, HTD2, HTRA2, IARS2, IBA57, IDE, IDH2, IDH3A, IDH3B, IDH3G, IDI1, IFI27, IMMP1L, IMMP2L, IMMT, ISCA1, ISCA2, ISCU, ISOC2, IVD, KARS1, KGD4, KMO, KYAT3, L2HGDH, LACTB, LACTB2, LAP3, LARS2, LDHAL6B, LDHB, LDHD, LETM1, LETM2, LETMD1, LIAS, LIG3, LIPT1, LIPT2, LONP1, LRPPRC, LYPLA1, LYPLAL1, LYRM1, LYRM2, LYRM4, LYRM7, LYRM9, MACROD1, MAIP1, MALSU1, MAOA, MAOB, MARCHF5, MARS2, MAVS, MCAT, MCCC1, MCCC2, MCCD1, MCEE, MCL1, MCRIP2, MCU, MCUB, MCUR1, MDH2, ME2, ME3, MECR, METAP1D, METTL15, METTL17, METTL4, METTL5, METTL8, MFF, MFN1, MFN2, MGARP, MGME1, MGST1, MGST3, MICOS10, MICOS13, MICU1, MICU2, MICU3, MIEF1, MIEF2, MIGA1, MIGA2, MIMS1, MIMS2, MIPEP, MISO1, MIX23, MLYCD, MMAA, MMAB, MMADHC, MMUT, MOCS1, MPC1, MPC1L, MPC2, MPST, MPV17, MPV17L, MPV17L2, MRM1, MRM2, MRM3, MRPL1, MRPL10, MRPL11, MRPL12, MRPL13, MRPL14, MRPL15, MRPL16, MRPL17, MRPL18, MRPL19, MRPL2, MRPL20, MRPL21, MRPL22, MRPL23, MRPL24, MRPL27, MRPL28, MRPL3, MRPL30, MRPL32, MRPL33, MRPL34, MRPL35, MRPL36, MRPL37, MRPL38, MRPL39, MRPL4, MRPL40, MRPL41, MRPL42, MRPL43, MRPL44, MRPL45, MRPL46, MRPL47, MRPL48, MRPL49, MRPL50, MRPL51, MRPL52, MRPL53, MRPL54, MRPL55, MRPL57, MRPL58, MRPL9, MRPS10, MRPS11, MRPS12, MRPS14, MRPS15, MRPS16, MRPS17, MRPS18A, MRPS18B, MRPS18C, MRPS2, MRPS21, MRPS22, MRPS23, MRPS24, MRPS25, MRPS26, MRPS27, MRPS28, MRPS30, MRPS31, MRPS33, MRPS34, MRPS35, MRPS5, MRPS6, MRPS7, MRPS9, MRRF, MRS2, MSRA, MSRB2, MSRB3, MT-ATP6, MT-ATP8, MT-CO1, MT-CO2, MT-CO3, MT-CYB, MT-ND1, MT-ND2, MT-ND3, MT-ND4, MT-ND4L, MT-ND5, MT-ND6, MTARC1, MTARC2, MTCH1, MTCH2, MTERF1, MTERF2, MTERF3, MTERF4, MTFMT, MTFP1, MTFR1, MTFR1L, MTFR2, MTG1, MTG2, MTHFD1L, MTHFD2, MTHFD2L, MTHFS, MTIF2, MTIF3, MTO1, MTPAP, MTRES1, MTRF1, MTRF1L, MTRFR, MTX1, MTX2, MTX3, MUL1, MUTYH, MYG1, MYO19, NADK2, NAGS, NARS2, NAXD, NAXE, NBR1, NDUFA1, NDUFA10, NDUFA11, NDUFA12, NDUFA13, NDUFA2, NDUFA3, NDUFA5, NDUFA6, NDUFA7, NDUFA8, NDUFA9, NDUFAB1, NDUFAF1, NDUFAF2, NDUFAF3, NDUFAF4, NDUFAF5, NDUFAF6, NDUFAF7, NDUFAF8, NDUFB1, NDUFB10, NDUFB11, NDUFB2, NDUFB3, NDUFB4, NDUFB5, NDUFB6, NDUFB7, NDUFB8, NDUFB9, NDUFC1, NDUFC2, NDUFS1, NDUFS2, NDUFS3, NDUFS4, NDUFS5, NDUFS6, NDUFS7, NDUFS8, NDUFV1, NDUFV2, NDUFV3, NEU4, NFS1, NFU1, NGRN, NIF3L1, NIPSNAP1, NIPSNAP2, NIPSNAP3A, NIPSNAP3B, NIT1, NIT2, NLN, NLRX1, NME3, NME4, NME6, NMNAT3, NNT, NOA1, NOCT, NRDC, NSUN2, NSUN3, NSUN4, NT5DC2, NT5DC3, NT5M, NTHL1, NUBPL, NUDT13, NUDT19, NUDT2, NUDT5, NUDT6, NUDT8, NUDT9, OAT, OCIAD1, OCIAD2, OGDH, OGDHL, OGG1, OMA1, OPA1, OPA3, OSBPL1A, OSGEPL1, OTC, OXA1L, OXCT1, OXCT2, OXLD1, OXNAD1, OXR1, OXSM, PABPC5, PAICS, PAM16, PANK2, PARK7, PARL, PARS2, PC, PCBD2, PCCA, PCCB, PCK2, PDE12, PDE2A, PDF, PDHA1, PDHA2, PDHB, PDHX, PDK1, PDK2, PDK3, PDK4, PDP1, PDP2, PDPR, PDSS1, PDSS2, PET100, PET117, PEX11B, PGAM5, PGS1, PHB1, PHB2, PHYH, PICK1, PIF1, PIGBOS1, PINK1, PISD, PITRM1, PLD6, PLGRKT, PLPBP, PLSCR3, PMAIP1, PMPCA, PMPCB, PNKD, PNPLA8, PNPO, PNPT1, POLB, POLDIP2, POLG, POLG2, POLQ, POLRMT, PPA2, PPIF, PPM1K, PPOX, PPTC7, PRDX2, PRDX3, PRDX4, PRDX5, PRDX6, PRELID1, PRELID2, PRELID3A, PRELID3B, PREPL, PRIMPOL, PRKACA, PRKN, PRODH, PRODH2, PRORP, PRSS35, PRXL2A, PTCD1, PTCD2, PTCD3, PTGES2, PTGR3, PTPMT1, PTRH1, PTRH2, PUS1, PUSL1, PXMP2, PXMP4, PYCR1, PYCR2, PYURF, QDPR, QRSL1, QTRT1, RAB24, RAB5IF, RARS2, RBFA, RCC1L, RDH13, RDH14, RECQL4, REXO2, RFK, RHOT1, RHOT2, RIDA, RMDN1, RMDN3, RMND1, RNASEH1, ROMO1, RPIA, RPUSD3, RPUSD4, RSAD1, RTL10, RTN4IP1, SAMM50, SARDH, SARS2, SCO1, SCO2, SCP2, SDHA, SDHAF1, SDHAF2, SDHAF3, SDHAF4, SDHB, SDHC, SDHD, SDR39U1, SDSL, SELENOO, SEPTIN4, SERAC1, SERHL2, SETD9, SFXN1, SFXN2, SFXN3, SFXN4, SFXN5, SHMT2, SIRT3, SIRT4, SIRT5, SLC25A1, SLC25A10, SLC25A11, SLC25A12, SLC25A13, SLC25A14, SLC25A15, SLC25A16, SLC25A18, SLC25A19, SLC25A20, SLC25A21, SLC25A22, SLC25A23, SLC25A24, SLC25A25, SLC25A26, SLC25A27, SLC25A28, SLC25A29, SLC25A3, SLC25A30, SLC25A31, SLC25A32, SLC25A33, SLC25A34, SLC25A35, SLC25A36, SLC25A37, SLC25A38, SLC25A39, SLC25A4, SLC25A40, SLC25A41, SLC25A42, SLC25A43, SLC25A44, SLC25A45, SLC25A46, SLC25A47, SLC25A48, SLC25A5, SLC25A51, SLC25A52, SLC25A53, SLC25A6, SLC30A9, SLC8B1, SLIRP, SMDT1, SMIM20, SMIM8, SNAP29, SND1, SOD1, SOD2, SPATA19, SPATA20, SPG7, SPHK2, SPHKAP, SPIRE1, SPR, SPRYD4, SPTLC2, SQOR, SSBP1, STAR, STARD7, STOM, STOML2, STX17, STYXL1, SUCLA2, SUCLG1, SUCLG2, SUGCT, SUOX, SUPV3L1, SURF1, SYNJ2BP, TACO1, TAMM41, TARS2, TCAIM, TDRKH, TEFM, TFAM, TFB1M, TFB2M, THEM4, THEM5, THG1L, THNSL1, TIMCC, TIMM10, TIMM10B, TIMM13, TIMM17A, TIMM17B, TIMM21, TIMM22, TIMM23, TIMM29, TIMM44, TIMM50, TIMM8A, TIMM8B, TIMM9, TIMMDC1, TK2, TMEM11, TMEM126A, TMEM126B, TMEM143, TMEM14C, TMEM177, TMEM186, TMEM205, TMEM65, TMEM70, TMLHE, TOMM20, TOMM20L, TOMM22, TOMM34, TOMM40, TOMM40L, TOMM5, TOMM6, TOMM7, TOMM70, TOP1MT, TOP3A, TRAP1, TRIAP1, TRIT1, TRMT1, TRMT10C, TRMT2B, TRMT5, TRMT61B, TRMU, TRNT1, TRUB2, TSFM, TSPO, TST, TSTD1, TSTD3P, TTC19, TUFM, TWNK, TXN2, TXNRD1, TXNRD2, UCP1, UCP2, UCP3, UNG, UQCC1, UQCC2, UQCC3, UQCC4, UQCR10, UQCR11, UQCRB, UQCRC1, UQCRC2, UQCRFS1, UQCRH, UQCRQ, USP30, VARS2, VDAC1, VDAC2, VDAC3, VPS13D, VWA8, WARS2, XPNPEP3, YARS2, YBEY, YME1L1, YRDC
Column: mmc1.xlsx-MitoCarta3_0-TableS1_The_mitochondrial_function_related_genes
Caption: Table S1

Genes (1063): AADAT, AARS2, AASS, ABAT, ABCA9, ABCB10, ABCB6, ABCB7, ABCB8, ABCD1, ABCD2, ABCD3, ABHD10, ABHD11, ACAA1, ACAA2, ACACB, ACAD10, ACAD11, ACAD8, ACAD9, ACADL, ACADM, ACADS, ACADSB, ACADVL, ACAT1, ACCS, ACLY, ACO2, ACOD1, ACOT11, ACOT13, ACOT2, ACOT7, ACOT9, ACP6, ACSF2, ACSF3, ACSL1, ACSL6, ACSM1, ACSM2A, ACSM2B, ACSM3, ACSM4, ACSM5, ACSS1, ACSS3, ADCK1, ADCK2, ADCY10, ADHFE1, AFG1L, AFG3L2, AGMAT, AGPAT4, AGXT, AGXT2, AHCYL1, AIFM1, AIFM2, AIFM3, AK2, AK3, AK4, AKAP1, AKAP10, AKR1B10, AKR7A2, ALAS1, ALAS2, ALDH18A1, ALDH1B1, ALDH1L1, ALDH1L2, ALDH2, ALDH3A2, ALDH4A1, ALDH5A1, ALDH6A1, ALDH7A1, ALDH9A1, ALKBH1, ALKBH7, AMACR, AMT, ANGEL2, ANTKMT, APEX1, APOO, APOOL, ARF5, ARG2, ARL2, ARMCX1, ARMCX2, ARMCX3, ARMCX6, ASPNAT, ATAD3A, ATAD3B, ATP5F1A, ATP5F1B, ATP5F1C, ATP5F1D, ATP5F1E, ATP5MC1, ATP5MC2, ATP5MC3, ATP5ME, ATP5MF, ATP5MF-PTCD1, ATP5MG, ATP5MJ, ATP5MK, ATP5PB, ATP5PD, ATP5PF, ATP5PO, ATPAF1, ATPAF2, ATPSCKMT, AUH, AURKAIP1, BAD, BAK1, BAX, BBC3, BCAT2, BCKDHA, BCKDHB, BCKDK, BCL2, BCL2A1, BCL2L1, BCL2L10, BCL2L11, BCL2L13, BCL2L2, BCO2, BCS1L, BID, BIK, BLOC1S1, BNIP3, BNIP3L, BOK, BOLA1, BOLA3, BPHL, C15orf61, C1QBP, C2orf69, C5orf63, C8orf82, CA5A, CA5B, CARS2, CASP3, CASP8, CASP9, CAT, CBR3, CBR4, CCDC127, CCDC51, CCDC90B, CDK5RAP1, CEP89, CHCHD1, CHCHD2, CHCHD3, CHCHD4, CHCHD5, CHCHD6, CHCHD7, CHDH, CHPT1, CISD1, CKMT1A, CKMT1B, CKMT2, CLPB, CLPP, CLPX, CLYBL, CMC1, CMC2, CMC4, CMPK2, COA1, COA3, COA4, COA5, COA6, COA7, COA8, COASY, COMT, COMTD1, COQ10A, COQ10B, COQ2, COQ3, COQ4, COQ5, COQ6, COQ7, COQ8A, COQ8B, COQ9, COX10, COX11, COX14, COX15, COX16, COX17, COX18, COX19, COX20, COX4I1, COX4I2, COX5A, COX5B, COX6A1, COX6A2, COX6B1, COX6B2, COX6C, COX7A1, COX7A2, COX7A2L, COX7B, COX7B2, COX7C, COX8A, COXFA4, COXFA4L3, CPOX, CPS1, CPT1A, CPT1B, CPT1C, CPT2, CRAT, CRLS1, CROT, CRY1, CRYZ, CS, CSKMT, CYB5B, CYB5R3, CYC1, CYCS, CYP11B1, CYP11B2, CYP24A1, CYP27A1, CYP27B1, D2HGDH, DAP3, DARS2, DBI, DBT, DCAKD, DCXR, DDX28, DECR1, DELE1, DGLUCY, DGUOK, DHODH, DHRS2, DHRS7B, DHTKD1, DHX30, DIABLO, DLAT, DLD, DLST, DMAC1, DMAC2, DMAC2L, DMGDH, DMPK, DNA2, DNAJC11, DNAJC15, DNAJC19, DNAJC30, DNAJC4, DNLZ, DNM1L, DTYMK, DUS2, DUT, EARS2, ECHDC1, ECHDC2, ECHDC3, ECHS1, ECI1, ECI2, ECSIT, EFHD1, EHHADH, ELAC2, ENDOG, EPHX2, ERAL1, ETFA, ETFB, ETFBKMT, ETFDH, ETFRF1, ETHE1, EXD2, EXOG, FABP1, FAHD1, FAHD2A, FAM162A, FAM185A, FARS2, FASN, FASTK, FASTKD1, FASTKD2, FASTKD3, FASTKD4, FASTKD5, FBXL4, FDPS, FDX1, FDX2, FDXR, FECH, FH, FHIT, FIS1, FKBP10, FKBP8, FLAD1, FMC1, FOXRED1, FPGS, FTH1, FTMT, FUNDC1, FUNDC2, FXN, GADD45GIP1, GARS1, GATB, GATC, GATD3, GATM, GCAT, GCDH, GCSH, GDAP1, GFER, GFM1, GFM2, GHITM, GLDC, GLOD4, GLRX2, GLRX5, GLS, GLS2, GLUD1, GLYAT, GLYCTK, GOLPH3, GOT2, GPAM, GPAT2, GPD2, GPT2, GPX1, GPX4, GRHPR, GRPEL1, GRPEL2, GRSF1, GSR, GSTK1, GSTZ1, GTPBP10, GTPBP3, GTPBP6, GUF1, GUK1, HADH, HADHA, HADHB, HAGH, HAO2, HARS2, HCCS, HDHD3, HDHD5, HEBP1, HEMK1, HIBADH, HIBCH, HIGD1A, HIGD2A, HINT1, HINT2, HINT3, HMGCL, HMGCS2, HOGA1, HPDL, HSCB, HSD17B10, HSD17B4, HSDL1, HSDL2, HSPA9, HSPD1, HSPE1, HTATIP2, HTD2, HTRA2, IARS2, IBA57, IDE, IDH2, IDH3A, IDH3B, IDH3G, IDI1, IMMP1L, IMMP2L, IMMT, ISCA1, ISCA2, ISCU, ISOC2, IVD, KARS1, KMO, KYAT3, L2HGDH, LACTB, LACTB2, LAP3, LARS2, LDHAL6B, LDHB, LDHD, LETM1, LETM2, LETMD1, LIAS, LIG3, LIPT1, LIPT2, LONP1, LRPPRC, LYPLA1, LYPLAL1, LYRM1, LYRM2, LYRM4, LYRM7, LYRM9, MACROD1, MAIP1, MALSU1, MAOA, MAOB, MARCHF5, MARS2, MAVS, MCAT, MCCC1, MCEE, MCL1, MCRIP2, MCU, MCUB, MCUR1, MDH2, ME2, ME3, MECR, METAP1D, METTL15, METTL17, METTL4, METTL5, METTL8, MFF, MFN1, MFN2, MGARP, MGME1, MGST1, MGST3, MICOS10, MICOS13, MICU1, MICU2, MICU3, MIEF1, MIGA1, MIGA2, MIMS1, MIMS2, MIPEP, MISO1, MIX23, MLYCD, MMAA, MMAB, MMADHC, MMUT, MOCS1, MPC1, MPC1L, MPC2, MPST, MPV17, MPV17L2, MRM2, MRM3, MRPL1, MRPL10, MRPL11, MRPL12, MRPL13, MRPL14, MRPL15, MRPL16, MRPL17, MRPL18, MRPL19, MRPL2, MRPL20, MRPL21, MRPL22, MRPL24, MRPL27, MRPL28, MRPL3, MRPL30, MRPL32, MRPL33, MRPL34, MRPL35, MRPL36, MRPL37, MRPL38, MRPL39, MRPL4, MRPL40, MRPL41, MRPL42, MRPL43, MRPL44, MRPL46, MRPL47, MRPL48, MRPL49, MRPL50, MRPL51, MRPL52, MRPL53, MRPL54, MRPL55, MRPL57, MRPL58, MRPL9, MRPS10, MRPS11, MRPS14, MRPS15, MRPS16, MRPS17, MRPS18A, MRPS18C, MRPS2, MRPS21, MRPS22, MRPS23, MRPS24, MRPS25, MRPS26, MRPS27, MRPS28, MRPS30, MRPS31, MRPS33, MRPS34, MRPS35, MRPS5, MRPS6, MRPS7, MRPS9, MRRF, MRS2, MSRB2, MSRB3, MTARC1, MTARC2, MTCH1, MTERF1, MTERF2, MTERF3, MTERF4, MTFMT, MTFP1, MTFR1, MTFR1L, MTFR2, MTG1, MTG2, MTHFD1L, MTHFD2, MTHFD2L, MTHFS, MTIF2, MTIF3, MTO1, MTPAP, MTRES1, MTRF1, MTRF1L, MTRFR, MTX1, MTX2, MTX3, MUL1, MUTYH, MYG1, NADK2, NAGS, NARS2, NAXD, NAXE, NBR1, NDUFA1, NDUFA10, NDUFA11, NDUFA12, NDUFA13, NDUFA2, NDUFA5, NDUFA7, NDUFA8, NDUFA9, NDUFAB1, NDUFAF1, NDUFAF2, NDUFAF3, NDUFAF4, NDUFAF5, NDUFAF6, NDUFAF7, NDUFAF8, NDUFB1, NDUFB10, NDUFB11, NDUFB2, NDUFB3, NDUFB4, NDUFB5, NDUFB6, NDUFB7, NDUFB8, NDUFB9, NDUFC1, NDUFC2, NDUFS2, NDUFS4, NDUFS5, NDUFS6, NDUFS7, NDUFS8, NDUFV1, NDUFV2, NDUFV3, NFS1, NFU1, NGRN, NIF3L1, NIPSNAP1, NIPSNAP2, NIPSNAP3A, NIPSNAP3B, NIT1, NIT2, NLN, NLRX1, NME3, NME4, NME6, NMNAT3, NNT, NOA1, NOCT, NRDC, NSUN2, NSUN3, NSUN4, NT5DC2, NT5DC3, NT5M, NTHL1, NUBPL, NUDT13, NUDT19, NUDT2, NUDT5, NUDT6, NUDT8, NUDT9, OAT, OCIAD1, OCIAD2, OGDH, OGDHL, OGG1, OMA1, OPA1, OPA3, OSBPL1A, OSGEPL1, OTC, OXA1L, OXCT1, OXCT2, OXLD1, OXNAD1, OXR1, OXSM, PABPC5, PAICS, PANK2, PARK7, PARS2, PC, PCBD2, PCCA, PCCB, PDE12, PDE2A, PDF, PDHA1, PDHA2, PDHB, PDHX, PDK1, PDK2, PDK3, PDK4, PDP1, PDP2, PDPR, PDSS1, PDSS2, PET100, PET117, PEX11B, PGAM5, PGS1, PHB1, PHB2, PHYH, PICK1, PIF1, PIGBOS1, PINK1, PISD, PITRM1, PLD6, PLGRKT, PLPBP, PMAIP1, PMPCA, PMPCB, PNKD, PNPLA8, PNPO, PNPT1, POLB, POLDIP2, POLG, POLG2, POLQ, POLRMT, PPA2, PPIF, PPM1K, PPOX, PPTC7, PRDX2, PRDX3, PRDX4, PRDX5, PRDX6, PRELID1, PRELID2, PRELID3A, PRELID3B, PREPL, PRIMPOL, PRKN, PRODH, PRODH2, PRORP, PRSS35, PRXL2A, PTCD1, PTCD2, PTCD3, PTGES2, PTGR3, PTRH1, PTRH2, PUS1, PUSL1, PXMP2, PXMP4, PYCR1, PYCR2, PYURF, QDPR, QRSL1, QTRT1, RAB24, RAB5IF, RARS2, RBFA, RCC1L, RDH14, RECQL4, REXO2, RFK, RHOT1, RHOT2, RIDA, RMDN1, RMDN3, RMND1, RNASEH1, ROMO1, RPIA, RPUSD3, RPUSD4, RSAD1, RTL10, RTN4IP1, SAMM50, SARDH, SCO1, SCO2, SCP2, SDHA, SDHAF1, SDHAF2, SDHAF3, SDHAF4, SDHB, SDHC, SDHD, SDR39U1, SDSL, SELENOO, SEPTIN4, SERAC1, SERHL2, SETD9, SFXN1, SFXN2, SFXN3, SFXN4, SFXN5, SHMT2, SIRT3, SIRT4, SIRT5, SLC25A1, SLC25A10, SLC25A11, SLC25A12, SLC25A13, SLC25A14, SLC25A15, SLC25A16, SLC25A18, SLC25A19, SLC25A20, SLC25A21, SLC25A22, SLC25A23, SLC25A25, SLC25A27, SLC25A28, SLC25A29, SLC25A3, SLC25A30, SLC25A31, SLC25A32, SLC25A33, SLC25A34, SLC25A35, SLC25A36, SLC25A37, SLC25A38, SLC25A39, SLC25A4, SLC25A40, SLC25A41, SLC25A42, SLC25A43, SLC25A44, SLC25A45, SLC25A46, SLC25A47, SLC25A48, SLC25A5, SLC25A51, SLC25A52, SLC25A53, SLC25A6, SLC30A9, SLC8B1, SLIRP, SMIM20, SMIM8, SNAP29, SND1, SOD1, SPATA19, SPATA20, SPG7, SPHK2, SPHKAP, SPIRE1, SPR, SPRYD4, SPTLC2, SQOR, STAR, STARD7, STOM, STOML2, STX17, STYXL1, SUCLA2, SUCLG1, SUCLG2, SUGCT, SUOX, SUPV3L1, SYNJ2BP, TACO1, TAFAZZIN, TARS2, TCAIM, TDRKH, TEFM, TFAM, TFB1M, TFB2M, THEM4, THEM5, THG1L, THNSL1, TIMCC, TIMM10, TIMM10B, TIMM13, TIMM17A, TIMM17B, TIMM21, TIMM23, TIMM29, TIMM44, TIMM50, TIMM8A, TIMM8B, TIMM9, TIMMDC1, TK2, TMEM11, TMEM126A, TMEM126B, TMEM143, TMEM177, TMEM186, TMEM205, TMEM65, TMEM70, TMLHE, TOMM20, TOMM20L, TOMM22, TOMM34, TOMM40, TOMM40L, TOMM5, TOMM6, TOMM7, TOMM70, TOP1MT, TRAP1, TRIAP1, TRIT1, TRMT1, TRMT10C, TRMT2B, TRMT5, TRMT61B, TRMU, TRNT1, TRUB2, TSFM, TSPO, TST, TSTD1, TSTD3P, TTC19, TUFM, TWNK, TXN2, TXNRD1, TXNRD2, UCP1, UCP2, UCP3, UNG, UQCC1, UQCC2, UQCC3, UQCC4, UQCR10, UQCR11, UQCRB, UQCRC1, UQCRC2, UQCRFS1, UQCRH, UQCRQ, USP30, VDAC1, VDAC2, VDAC3, VPS13D, VWA8, WARS2, XPNPEP3, YARS2, YBEY, YME1L1, YRDC
Column: mmc1.xlsx-MitoCarta3_0-Unnamed_1
Caption: Table S1

Paper: PMC9732315 (part 1 of 2)
